Paper: PMC13506476
Source: Rummagene, which extracts columns of genes from supplementary tables. Genes are given as human symbols even where the study used another organism, and not in the table's order.

Column: v1.xml-Table_2-Gene
Genes (12): BMP7, COL1A1, COL1A2, COL6A1, COL6A2, CYP11A1, DKK1, HGF, ITGA5, NGFR, TWIST1, WNT2

Column: Table_1.DOCX-0-Sample
Genes (8): ACKR2, BAG6, C6orf47, CLIC1, DIO2, GPANK1, MAB21L3, PRB3

Column: Table_2.DOCX-0-Gene
Genes (6): ADAMTS1, BMP7, CYP11A1, FGFR3, HSD11B2, OGFOD2
